Paper: PMC9872307
Source: Rummagene, which extracts columns of genes from supplementary tables. Genes are given as human symbols even where the study used another organism, and not in the table's order.

Column: 10020_2023_603_MOESM1_ESM.docx-0-Cerebellum_classifiers_44_genes_analysis_1
Caption: were plotted as SHAP importance plots, which visualize the level of importance of the **1**  Additional file 1. Appendix containing Additional Tables S1–S4
Genes (58): ACYP2, AGPAT5, AKR7L, ALAS2, ALG8, ANAPC13, ARHGAP10, ARL6IP1, ARMC10, ATOH7, ATP2A1, ATXN7L3, BAG1, C1RL, C9orf72, CCDC157, CD27, CFAP57, CHMP4B, COX7B, CRYBA1, CRYZL1, CSTB, CTNNBIP1, CYP2E1, DDB1, DDO, DDTL, DISC1, DPCD, EPB41, FUNDC1, GDF10, GOLGA7, GP9, HOXD9, IQSEC3, KLHDC8A, L3MBTL3, MPLKIP, MPND, NOL7, PPP1R3F, PRDM13, PRUNE1, RRS1, RXRB, SAP18, SERPIND1, SPATA33, SPMIP6, SSBP3, STAT3, TMED10, TMEM14C, TMEM185A, TNFRSF11B, TPST1

Column: 10020_2023_603_MOESM1_ESM.docx-3-Cerebellum_classifiers_1
Caption: were plotted as SHAP importance plots, which visualize the level of importance of the **1**  Additional file 1. Appendix containing Additional Tables S1–S4
Genes (47): ACYP2, C1RL, C9orf72, CCDC85B, CDH1, CDK6, CFAP57, CLPS, COX20, COX7B, CPNE8, CRYZL1, DDB1, DDTL, DPCD, DSCAM, ELAVL3, ELF5, FUNDC1, GDE1, GDF10, GJA5, GOLGA6D, GP9, GTSE1, HOXC10, HOXD9, IGFL2, IL11, KLHL18, LOC730098, MCRS1, MEST, METTL5, NQO1, OTP, RXRB, SERP2, SNX9, SSBP3, STAC2, SVIL, TCP10L, TMEM185A, TNFRSF11B, UQCRB, VENTX
